Source: Rummagene, which extracts columns of genes from supplementary tables. Genes are given as human symbols even where the study used another organism, and not in the table's order.

Genes (10): CCL11 CCL13 CCL2 CCL3 CCL4 CCL5 CCL7 CCL8 CCR2 CCR5
Column: ijms-25-11323.nxml-Table_1-Receptor_Chemokine; ijms-25-11323.nxml-Table_2-Receptor_Chemokine

Paper: PMC11508617
